Paper: PMC10656916
Gene lists read by software from the paper's tables and supplementary files (Rummagene). Names were converted to human gene symbols, whatever the organism studied; row order is not kept.

Column: 12903_2023_Article_3578.nxml--Genes
Caption: replicates. The primers and primer sequences used in this experiment are listed in Table **1**  Primers for PCR analysisALKBH5METTL3METTL14METTL16RBM15BYTHDF1YTHDF3ZCCHC4
Genes (8): ALKBH5, YTHDF1, YTHDF3, METTL14, ZCCHC4, RBM15B, METTL3, METTL16
